Paper: PMC13394268
Gene lists read by software from the paper's tables and supplementary files (Rummagene). Names were converted to human gene symbols, whatever the organism studied; row order is not kept.

Column: CAS-9999-0-s006.xlsx-Total_EV-SupplementaryTable_S2_Total_protein_EV_list; CAS-117-2877-s003.xlsx-Total_EV-SupplementaryTable_S2_Total_protein_EV_list
Genes (848): AARS1, ABCE1, ABCF1, ACAT2, ACLY, ACSL3, ACSL4, ACTBL2, ACTC1, ACTG1, ACTN4, ACTR1A, ACTR2, ACTR3, ADAR, ADRM1, ADSL, ADSS2, AHCY, AHNAK, AHSA1, AIFM1, AIMP2, AK2, ALDH16A1, ALDH9A1, ALDOA, ALDOC, ANP32A, ANP32E, ANXA1, ANXA10, ANXA11, ANXA2, ANXA5, ANXA7, AP2A2, AP2B1, AP2M1, AP3D1, APEH, APOB, APOC3, APPL1, APRT, ARCN1, ARF3, ARF4, ARHGAP17, ARHGDIA, ARHGEF1, ARHGEF2, ARPC1A, ARPC2, ARPC3, ARPC4, ARPC5, ASNS, ATIC, ATP1A1, ATP1B1, ATP1B3, ATP2A2, ATP2B1, ATP5F1A, ATP5F1B, ATP6V0D1, ATP6V1A, ATP6V1B2, ATP6V1E1, ATP7A, ATXN2L, B2M, BANF1, BOLA2, BSG, BST2, C1QTNF3, CAB39, CACYBP, CAD, CALM2, CALR, CAND1, CANX, CAP1, CAPN1, CAPNS1, CAPRIN1, CAPZA1, CAPZA2, CAPZB, CASP3, CCT2, CCT3, CCT4, CCT5, CCT6A, CCT7, CCT8, CD151, CD38, CD47, CD48, CD59, CD81, CDC37, CDC42, CDC50B, CDH2, CDK4, CENPB, CEP55, CFL1, CHMP4A, CIB1, CIT, CKAP4, CLIC1, CLIC2, CLIC4, CLIP2, CLTA, CLTC, CLU, CNDP2, CNN2, CNOT2, CNP, COASY, COPA, COPB1, COPB2, COPG1, COPS3, COPS4, COPS6, CORO1C, CORO7, CPNE1, CPNE3, CROCC, CSDE1, CSNK2A1, CSRP1, CTAG1A, CTHRC1, CTNNA1, CTNNA2, CTNNB1, CTPS1, DARS1, DAZAP1, DBNL, DCD, DCTN1, DCTN2, DDAH2, DDB1, DDOST, DDT, DDX1, DDX17, DDX39A, DDX3X, DDX5, DDX6, DHX9, DLG1, DNAJB1, DNAJC13, DNM2, DNPH1, DPP3, DSC1, DSG1, DSG2, DSP, DSTN, DUT, DYNC1H1, DYNC1I2, DYNLL1, DYNLRB2, EDC4, EEF1A1, EEF1B2, EEF1D, EEF1E1, EEF1G, EEF2, EFTUD2, EHBP1L1, EHD1, EIF1, EIF2S1, EIF2S2, EIF2S3, EIF3A, EIF3B, EIF3C, EIF3D, EIF3E, EIF3F, EIF3G, EIF3I, EIF3J, EIF3L, EIF3M, EIF4A1, EIF4B, EIF4G1, EIF4H, EIF5, EIF5A, EIF6, ELOB, ENO1, EPB41, EPB41L1, EPB41L2, EPN1, EPRS1, ERBIN, ERC2, ERH, ERP44, ETF1, EZR, F10, F9, FABP5, FARSA, FARSB, FASN, FAU, FBL, FBLL1, FDPS, FEN1, FERMT3, FGA, FGB, FGG, FGR, FKBP1A, FKBP4, FLII, FLNA, FLOT1, FLOT2, FMNL1, FN1, FNTA, FTL, G3BP1, G6PD, GALM, GANAB, GAPDH, GAR1, GART, GAS2, GCN1, GDI1, GDI2, GFPT1, GGT1, GIPC1, GLG1, GLO1, GMPPA, GNA11, GNA13, GNAI2, GNAI3, GNAS, GNB1, GNB2, GNG5, GNG7, GOLGA7, GOLT1B, GOT1, GOT2, GPI, GPS1, GRK6, GSPT1, GSS, GYG1, GYS1, H1-10, H1-2, H1-3, H1-4, H1-5, H2AC20, H2AC21, H2AC4, H2AX, H2AZ2, H2BC11, H2BC15, H3-3B, H3-7, H3C1, H3C15, H4C1, HARS1, HBA1, HCLS1, HDGF, HLA-A, HLA-B, HLA-C, HMGA1, HNRNPA1, HNRNPA2B1, HNRNPAB, HNRNPC, HNRNPD, HNRNPH1, HNRNPH3, HNRNPK, HNRNPL, HNRNPM, HNRNPR, HNRNPU, HNRNPUL1, HOOK3, HP1BP3, HPRT1, HSD17B12, HSP90AA1, HSP90AB1, HSP90B1, HSPA1L, HSPA4, HSPA5, HSPA6, HSPA8, HSPA9, HSPB1, HSPBP1, HSPD1, HSPE1, HSPH1, HYOU1, IARS1, IFNAR2, IGF2BP3, IGF2R, IGSF8, ILF2, IMPDH2, INHBE, INSR, IPO5, IPO7, IQGAP1, IQGAP2, IRF4, IST1, ITGA2, ITGA4, ITGB1, ITGB3, ITGB7, ITM2C, JAK1, JPT1, JUP, KARS1, KHSRP, KIAA1217, KIF23, KIF4A, KIF5B, KPNA2, KPNA6, KPNB1, KPRP, KRAS, LAMP2, LAP3, LARS1, LASP1, LDHA, LDHB, LGALS1, LIME1, LIN7C, LMAN1, LMAN2, LMNA, LRRC1, LRRC59, LYN, LYPLA1, M6PR, MACROH2A1, MAGEA4, MAGEC1, MAPK1, MAPRE1, MARCKS, MARK2, MAT2A, MB, MBNL1, MCM7, MDH1, MDH2, MECP2, MFGE8, MIF, MOB1A, MPO, MPZL1, MSN, MTA2, MTAP, MTHFD1, MUC13, MVP, MYH10, MYH9, MYL12A, MYL6, MYO1C, MYO6, MZB1, NACA, NAMPT, NANS, NAP1L1, NAP1L4, NAPA, NARS1, NCAM1, NCSTN, NEDD8, NHERF1, NHP2, NIBAN1, NME1, NME2, NONO, NOP2, NOP56, NPEPPS, NPM1, NPM3, NPTN, NRAS, NSF, NUCLEOLIN, NUMB, OLA1, OTUB1, P4HB, PA2G4, PAAF1, PABPC1, PABPC4, PAFAH1B1, PAICS, PALM2AKAP2, PARD3, PARK7, PARP1, PARP4, PCBP1, PCBP2, PCM1, PCNA, PDCD10, PDCD5, PDCD6, PDCD6IP, PDIA2, PDIA3, PDIA4, PDIA6, PDXK, PEBP1, PEPD, PFAS, PFDN1, PFDN2, PFDN5, PFDN6, PFKM, PFKP, PFN1, PGAM1, PGD, PGK1, PGP, PGRMC2, PHB1, PHB2, PI4KA, PIEZO1, PIP4K2A, PKM, PKP2, PKP4, PLK1, PLP2, PLS3, PMM2, PMVK, PNP, POLR2M, PPA1, PPAT, PPIA, PPIB, PPP1CA, PPP1CB, PPP1CC, PPP1R14B, PPP2CB, PPP2R1A, PPP2R2A, PPP5C, PRC1, PRDX1, PRDX2, PRDX4, PRDX5, PRDX6, PRKAR1A, PRKDC, PRMT1, PRPF19, PRPF40A, PRPF8, PRPS1, PSAP, PSMA3, PSMA4, PSMA6, PSMA7, PSMB3, PSMB6, PSMC2, PSMC3, PSMC4, PSMC5, PSMC6, PSMD1, PSMD11, PSMD12, PSMD13, PSMD2, PSMD3, PSMD4, PSMD5, PSMD6, PSMD7, PSME1, PSME2, PTBP1, PTGES3, PTMA, PTPRK, PURA, PYGB, QSOX2, RAB10, RAB11B, RAB14, RAB1A, RAB21, RAB2A, RAB35, RAB5C, RAB6A, RAB6B, RAB7A, RAB8A, RAC2, RACGAP1, RACK1, RAD23B, RALA, RAN, RANBP1, RAP1B, RARS1, RBBP4, RBM25, RBM39, RCC2, RDX, RELA, RHOA, RHOG, RNH1, RPL10, RPL10A, RPL11, RPL12, RPL13, RPL13A, RPL14, RPL15, RPL17, RPL18, RPL18A, RPL19, RPL21, RPL22, RPL23, RPL23A, RPL24, RPL26, RPL27, RPL27A, RPL28, RPL3, RPL30, RPL31, RPL32, RPL35, RPL35A, RPL36, RPL39, RPL4, RPL5, RPL6, RPL7, RPL7A, RPL8, RPL9, RPLP0, RPLP1, RPLP2, RPN1, RPN2, RPS10, RPS11, RPS12, RPS13, RPS14, RPS15A, RPS16, RPS17, RPS18, RPS19, RPS2, RPS20, RPS21, RPS23, RPS24, RPS25, RPS26, RPS27A, RPS27L, RPS28, RPS3, RPS3A, RPS4X, RPS5, RPS6, RPS7, RPS8, RPS9, RPSA, RRAS2, RRM2, RRS1, RSL1D1, RTCB, RTN4, RTRAF, RUVBL1, RUVBL2, S100A11, S100A8, SCAMP2, SCAMP3, SCARB2, SDC1, SDCBP, SDHA, SEC13, SEC23B, SEC31A, SELPLG, SEPTIN11, SEPTIN6, SEPTIN7, SERBP1, SF3B3, SFPQ, SKP1, SLC1A4, SLC1A5, SLC25A5, SLC2A1, SLC30A1, SLC38A2, SLC38A5, SLC39A14, SLC3A2, SLC44A1, SLC7A1, SLC7A5, SMARCA5, SNAP23, SNAPIN, SND1, SNRNP200, SNRPD1, SNRPD2, SNRPD3, SNRPE, SNRPF, SNRPG, SNRPN, SNTB2, SNX18, SNX5, SOD1, SORD, SPN, SPTAN1, SPTBN1, SRI, SRP14, SRP68, SRSF1, SRSF10, SRSF2, SRSF3, SRSF7, SSB, SSBP1, SSR4, SSRP1, ST13, STAT1, STIP1, STK26, STK4, STMN1, STOM, STX7, STXBP2, SUB1, SUGT1, SUPT16H, SURF4, SYNCRIP, SYNGR2, TAGLN2, TALDO1, TARS1, TBCA, TCOF1, TCP1, TFRC, TK1, TKFC, TKT, TLN1, TM9SF2, TM9SF4, TMEM109, TMSB10, TNPO1, TOLLIP, TOM1, TOM1L2, TOP1, TOP2A, TOP2B, TPD52, TPD52L2, TPI1, TPM3, TPM4, TPP2, TRA2A, TRA2B, TRIM72, TSLIG3A, TSPAN14, TSTD1, TTLL12, TTN, TTR, TUBA1A, TUBA1B, TUBA4A, TUBB, TUBB4B, TUBB8, TXN, TXNDC17, TXNDC5, TXNL1, TXNRD1, U2AF1, UAP1, UBA1, UBAP2L, UBE2D2, UBE2K, UBE2M, UBE2N, UCHL1, UCK2, UGDH, UGP2, USP10, USP15, USP5, VAMP2, VARS1, VASP, VCP, VIL1, VIM, VPS35, VTA1, WARS1, WDR1, XPNPEP1, XPO1, XRCC5, XRCC6, YARS1, YBX1, YBX3, YES1, YIPF6, YWHAB, YWHAE, YWHAG, YWHAH, YWHAQ, YWHAZ, ZDHHC5
